Paper: PMC10729843
Gene lists read by software from the paper's tables and supplementary files (Rummagene). Names were converted to human gene symbols, whatever the organism studied; row order is not kept.

Column: mmc4.xlsx-Sheet1-Unnamed_1; mmc4.xlsx-Sheet1-Unnamed_24
Caption: See also Figures S1–**S3**  Table S3. Driver mutation rate in normal, IM and GC samples across various cohorts including GCEP1000 validation cohort, related to Figure 1
Genes (26): PIGR, FAT4, BRAF, KRAS, CTNNB1, KDM6A, FOXA2, FBXW7, SOX9, DDX3X, KMT2D, FLG, KLF5, MAP3K1, CCND1, BCORL1, BCOR, CDKN1B, ARID1B, ERBB3, TP53, CIC, ERBB2, ARID2, RUNX1, ARID1A

Column: mmc3.xlsx-Sheet1-Unnamed_1
Caption: and other studies,15,16,17 augmented with additional driver genes mutated in normal or inflamed tissues18,19,20 (**Table S2**)  Table S2. Driver genes identified using dNdScv, MutSigCV and OncodriveFML, related to Figure 1
Genes (274): PKD1, CHEK2, HLA-B, KRAS, SACS, RB1, BCORL1, DNAH7, NOTCH1, RNF43, GATA4, CA9, CCND1, COL20A1, EGFR, NF1, ZFP36L2, CLSTN2, ATM, WWOX, SDK1, DYNC1I1, INPP5D, RIMS2, FHIT, MUC4, APOB, MAP2K4, ZNF217, RYR2, RNF213, BRD8, SEMG2, RUNX1, AJUBA, NRAS, HMCN1, PLXNA4, HTR7, SF3B1, PPARGC1B, FAT1, TRRAP, IGF2, KCNQ2, LAMA1, MUC5B, FLG, CSMD1, JAK2, SUZ12, SYNE1, PKHD1, NAV3, AXIN2, CREBBP, GINS1, ELF3, CCND2, KMT2D, CHD2, FAT2, TP53, SMAD2, GNA13, NBEA, CALD1, ARID1A, PRKN, ADGRB3, NCOR1, TAF1, MUC16, KLF5, CYP4B1, COL11A1, TNXB, ETV6, DNMT3A, APC, GCNA, DNAH8, TTN, CLASP1, TGIF1, ERBB2, TNS4, CNBD1, DNAH12, LRRK2, USH2A, COL12A1, ZFHX4, GATA6, GLI3, FGFR2, PLXNB2, KASH5, PTPRT, DDX3X, CDHR4, CELSR3, TET2, ZC3H12A, IKBKB, PTPRD, ARID1B, BLTP1, FRS2, CUL3, OBSCN, LRP1B, ARID2, DSPP, RPL22, PREX2, ALMS1, CDX2, AKT1, LRP2, XIRP2, RASA2, NFKBIZ, ATP8B1, MKI67, ABTB3, RYR1, GSDMC, MCL1, PPP2R1A, TTK, B2M, VPS13B, SRSF2, MAP2K1, TLR4, FOXA2, ERBB4, ASXL1, AUTS2, PCLO, RRS1, CDH23, MYC, DMXL2, PTEN, TCF7L2, CMYA5, PCDH15, FGFR1, POLE, TP63, AMOT, PLEC, HRNR, RHOA, CDH8, NEB, VEGFA, WHR1, CASC3, DNAH11, DENND2C, FBN3, CUBN, ZFP36L1, ZHX3, PPP6C, EP400, RASA1, PIK3CA, LRRC18, HLA-A, NOTCH2, KMT2C, PIGR, MUC17, DMD, SPTA1, ARHGAP35, SOX9, ABCA13, KMT2B, ADGRV1, GYPC, ALB, STAG2, CACNA1E, EP300, TG, MAP3K1, IQGAP1, DNAH10, FAT3, PPM1D, CDK6, FBXW7, BCL2L1, PCBP1, SMAD3, ZFHX3, ZBTB16, HEATR1, SYNE2, GMDS, TGM2, TERT, CCNE1, NOTCH3, FAT4, PIGA, ARHGAP5, TNRC6B, SPEG, RYR3, BCL9, DNAH9, SMAD4, CHD4, ARHGEF11, FOXQ1, BCOR, HSPG2, CACNA1C, FBN2, ACVR1B, ACVR2A, PTPRC, STARD9, CTNNB1, ERBB3, PCDH10, HLA-C, DOCK3, A2ML1, CIC, MDN1, APOBR, TM9SF3, PRKDC, DST, TGFBR2, CDH1, UBR5, PZP, KDM6A, CDKN1B, HNRNPF, NFE2L2, CBL, RBM10, SPOP, PXDN, PIK3R1, TTBK2, OR10A4, MAP2K7, ANK3, ALDH5A1, HERC2, GNAS, CDKN1A, DNAH5, AHNAK2, PAX9, CD44, GNB1, ERCC2, COL22A1, IGFN1, PAPPA2, BRAF, TRAF3IP2, TCHH
